Source: Rummagene, which extracts columns of genes from supplementary tables. Genes are given as human symbols even where the study used another organism, and not in the table's order.

Genes (17): ADSL, AQP1, CRLF3, DCAF12, GRN, KSR2, LAG3, MSI2, NME1, OSBPL5, PDE8A, RGS10, SLC35A4, TSPO, TTC38, TXN, ZNHIT1
Column: v1.xml-Table_3-Symbol

Paper: PMC7147008
